Gene lists read by software from the paper's tables and supplementary files (Rummagene). Names were converted to human gene symbols, whatever the organism studied; row order is not kept.

Genes (8): C2, C12orf57, C6, C9, C3, C4A, C5, C7
Column: 41467_2026_77255_MOESM4_ESM.xlsx-Fig_2e-Source_data; 41467_2026_77255_MOESM4_ESM.xlsx-Fig_4b-Source_data; 41467_2026_77255_MOESM4_ESM.xlsx-Fig_4c-Source_data

Paper: PMC13623833
